Paper: PMC6687523
Source: Rummagene, which extracts columns of genes from supplementary tables. Genes are given as human symbols even where the study used another organism, and not in the table's order.

Column: GEPI-43-596-s005.docx-0-predgene; GEPI-43-596-s005.docx-0-predname
Caption: Supplementary Information  Click here for additional data file
Genes (44): A4GALT, AFAP1, ARHGEF10, ATM, BAZ2B, C11orf65, C9orf78, CBLN3, CERKL, CLN6, DARS1, ESPNL, FIGNL1, FRMD8, GPR84, GSDMB, HOXA1, HOXA2, HOXA3, INTS15, ITGA4, MCM6, MICB, MRPL51, MST1R, NEK6, NLRP6, ORMDL3, PIAS1, PLAGL1, POLR2L, RBM6, SART3, SENP6, SENP7, SKAP2, SLC26A1, SNX25, SUOX, THYN1, TOR1A, TOR1B, ZFP82, ZNF613

Column: GEPI-43-596-s005.docx-0-obsgene
Caption: Supplementary Information  Click here for additional data file
Genes (38): ASTL, CFAP45, CHSY1, CLEC12A, CRISP3, DCST1, DNAAF9, DSC1, ELAPOR2, ESPN, FAM167A, H3C4, HARBI1, HEBP1, IGHMBP2, LGALS2, LTBP1, MANSC1, MED26, MMRN1, NID1, PI3, PPDPF, PRRG4, RNASE6, SCN2B, SERPINF1, SIPA1L2, SLC26A8, SLPI, TAC4, TIAM2, TMEM176A, TPST2, ZNF107, ZNF135, ZNF418, ZNF90

Column: GEPI-43-596-s005.docx-0-obsname
Caption: Supplementary Information  Click here for additional data file
Genes (39): ASTL, CFAP45, CHSY1, CLEC12A, CRISP3, DCST1, DNAAF9, DSC1, ELAPOR2, ESPN, FAM167A, H3C4, HARBI1, HEBP1, IGHMBP2, LGALS2, LTBP1, MANSC1, MED26, MMRN1, NBL1, NID1, PI3, PPDPF, PRRG4, RNASE6, SCN2B, SERPINF1, SIPA1L2, SLC26A8, SLPI, TAC4, TIAM2, TMEM176A, TPST2, ZNF107, ZNF135, ZNF418, ZNF90

Column: GEPI-43-596-s006.docx-0-predgene; GEPI-43-596-s006.docx-0-predname
Caption: Supplementary Information  Click here for additional data file
Genes (5): CERKL, GSDMB, ITGA4, ORMDL3, SUOX
